Gene lists read by software from the paper's tables and supplementary files (Rummagene). Names were converted to human gene symbols, whatever the organism studied; row order is not kept.

Genes (11): MMP9, TIMP3, SYK, MMP7, MCAM, MMP2, MMP3, APC, MMP13, TIMP2, TIMP4
Column: v1.xml-Table_1-Symbol

Paper: PMC4444224
